Paper: PMC7653140
Source: Rummagene, which extracts columns of genes from supplementary tables. Genes are given as human symbols even where the study used another organism, and not in the table's order.

Column: tlcr-09-05-1885.nxml--Target
Caption: GRIP1, TRIB1. GAPDH was used as an internal control. Primer sequences are shown in **Table 1**  Primers for real-time PCRPDPK1AKT3TNFAIP3ATF3VEGFBPPARGC1AFASSKP2BIRC3WASLCDC42KRASSOCS2FBXW7JUNCDKN1CMAP4K4TPM1RASA1IRF1BMP2E2F1MKI67FOSL1SOD2RAPGEF1CARM1PRKACAGRIP1TRIB1GAPDH
Genes (31): AKT3 ATF3 BIRC3 BMP2 CARM1 CDC42 CDKN1C E2F1 FAS FBXW7 FOSL1 GAPDH GRIP1 IRF1 JUN KRAS MAP4K4 MKI67 PDPK1 PPARGC1A PRKACA RAPGEF1 RASA1 SKP2 SOCS2 SOD2 TNFAIP3 TPM1 TRIB1 VEGFB WASL
